Gene lists read by software from the paper's tables and supplementary files (Rummagene). Names were converted to human gene symbols, whatever the organism studied; row order is not kept.

Genes (897): STK32A HTR6 ZSWIM2 EFHD1 MAPK8IP2 ZSWIM5 HRH2 PDK4 FZD9 PDZD4 ACAN PKD2L2 SP9 CDYL2 DPP7 ACSL6 FGFRL1 DIRAS1 FBN3 DNER CHD5 SLC25A35 GPR173 BHLHE22 CPNE5 MAST1 GNG4 PRDM13 LGI2 DNAH10 PPP1R3G FMN2 PRR36 TMEM121 GATA5 KCNB2 XKR7 LMO2 CACNG6 RIMKLA ATP6AP2 RENBP SEMA6D TMEM232 ADAMTS10 TIMM23B SAPCD2 RSPO2 PHOX2B CTHRC1 BARHL2 TM6SF2 GBX1 SHE MLXIPL C3orf18 LRCH2 GABRG3 NRIP3 UCP1 WDR38 TOX3 KCNA2 GRIK4 LRRC9 SCYL1 KCNQ1 HEATR5A FAM184A CTNNA2 CALCR DENND1C DOK1 MICU3 FAM124A KLF11 MTA3 TRIM52 CASKIN1 RARRES1 NR2E1 COLGALT2 RNF157 PDE4A DOC2A HES6 DOK5 BRINP2 NKX2-3 CDKN1C DMRTA2 DNAH2 KLHL26 C2CD4A RASGRP1 ICA1 TTPA CDH22 DGKG IKZF1 STX1B SLC1A2 PCDHGA10 BST2 P3H3 CBFA2T3 CACNA1G ZIC2 MGAT5B SDK1 VAX1 CD320 PCDHGB5 ZNF385B ADGRA2 UNC5A COL14A1 CERS1 IZUMO1 FLNC SAXO5 RTN1 DEUP1 EFR3B FAM20C MYOM3 PTCHD4 DPYSL5 BATF3 MANEAL TESC NHSL2 PRKAR1B SHISA2 TRPC4 BHLHA15 GLDC USH1C GALNT17 MYO3A PTPRS PLEC OCA2 CHN1 ZNF423 EFNA3 HRH1 RTL5 ALKAL1 GALNT16 MEIOB FLT4 KCNC3 NKX3-2 CACNA2D3 SOX17 LOC102723475 ADRA1D H2BC26 GPR27 S1PR3 PHTF2 CLIP3 RUNX3 SPINK2 PPM1H SEC14L4 GFRA1 ABR GRID1 DNAH11 SUSD1 SLC22A17 STAC2 IGSF11 ALOX5 SIX3 KDM2B WDR81 SRCIN1 ZBTB8B SLC22A31 TTC39A HTRA3 COL4A4 C2orf72 LEPR SPATC1L TMEM176B MARCHF1 TLX2 TAFA5 ITM2C WNT2 SNED1 CPAMD8 H3C8 BEGAIN PEG3 HES4 PTPN5 KBTBD11 CRMP1 GAS7 TMEM121B ARRDC2 SLC30A3 LRRC4B MEOX2 EPDR1 LKAAEAR1 PCDHB11 HS6ST3 KCNK2 DENND3 LRMDA FCHO1 NOL4L MAFA NFATC1 SYN2 HUNK CR1L GNAZ MEI4 PLXNC1 SGK1 AIF1L LINGO1 HMCN2 EN2 PRAME PPM1M CHRDL1 SVOPL CLSTN3 RBPMS2 COL25A1 KIF5C MMP25 EPHA4 ENPP4 SMTNL2 PDE3B KCNN2 LRRC32 SCN5A DAAM2 NGFR FOXD3 WDR54 ZIC5 YPEL1 RASGEF1A SHISA8 HOXA13 WNT2B PTGIS TUBB4A HS3ST4 PLXNA4 CSPG4 GUCY1A2 USP44 PHF21B CACNB2 PGGHG CFAP77 JPH3 RASGRP2 OTUD7A SLC6A8 CRH PRKAR2B WDR86 PPARGC1A RBP4 CDX2 PLEKHD1 OGDHL ADPRHL1 TWIST1 ULBP1 MYOCD SYTL4 KCTD19 TENT5B C17orf107 PDE4C GPER1 CARNS1 ATOH1 PPFIA2 VASH1 COL6A1 OLFM1 NDN FIBCD1 SLITRK5 HOXB13 UCHL1 ATRNL1 NAP1L3 ANKRD33B LRRC10B GAB3 NALF2 PDK2 GCHFR ZIC4 CCDC178 HCN2 SYNM CLEC11A MSI1 SYT3 ARHGDIG METRN CYB5R2 CYS1 BMPER KCNIP4 MAPRE2 LBX2 ITGA9 XK MKRN3 DNMT3A WRAP53 JAKMIP1 MYOD1 KIRREL2 WNK3 STOX1 EML2 PPARG FOLH1 EPHA10 MAP3K15 CPXM1 TRIL GABRQ NT5C1A SLC19A3 PRRX1 CARMIL3 ANO8 ADSS1 PDLIM3 EFCAB10 CHRD PDE4B ENTREP2 PLEKHO1 FAM149A RPRML MARCHF11 EPHB6 KNDC1 PAQR4 HSPA6 AMER3 DPYSL4 DMRT3 CAMK1 B4GALNT3 MERTK TLE2 SNAP91 GAREM2 SAT2 AK5 PREX1 TBXA2R MAEL ENPP1 RECQL4 SAMD12 ADAM11 MAN1C1 RAI2 CACNA1B KCNT2 SOX5 TAL1 ITIH5 PDE7B DOK7 ST6GAL2 SGSM1 CCKBR CTNND2 DIPK1B SOX21 DGAT1 IGFBPL1 FGF8 PLBD1 KCNK12 NPTXR FTL BMP8A RAP1GAP CNR1 PIK3AP1 PNMA2 APLP1 PRR7 NTNG2 TRPA1 PIK3R5 LOXL4 PRKCB MGAT1 MED12L ZNF185 PRR18 CHRNA7 PTX3 CCDC3 ITGA2 SPOCD1 BHMT2 B3GAT1 PTK6 PCDHGB1 INHBB TP73 MLPH MCF2L RAP1GAP2 RYR2 HOXD9 PALD1 ATP10A SOX12 RBM20 SLC43A1 ABCA3 MLNR PLLP MDK ATP2A3 BORCS5 DLX4 LRRC75A FAM156B CRLF1 HOXB8 KCND2 RAB39A NFATC2 LONRF3 FOXL1 TLX3 LHX9 FRMPD1 PDE8B SRC SMAD6 SPON2 ITPKA DISC1 SPIRE2 TXNIP CDH18 SPTBN4 PLCE1 LMF1 SUSD5 DAPK1 CTC1 DOK6 PSD2 THSD7A LHFPL4 KCNJ4 LIMCH1 ANKRD34A THEM6 PLXND1 TRIM41 GSDMD DLX1 FAM174B PTPRU EBF1 EVA1B CACNG8 C8orf33 CMPK2 PROKR1 LGR5 RPS6KL1 WT1 SMARCD3 SOX2 CYP4F22 EPHA6 PDE10A KLHDC9 ENTPD8 KIFC2 DUSP15 DPYSL3 EFNA2 SLC6A1 TMEM163 GALM IGSF1 PLCL2 ZNF784 FOXE1 RAB42 XKR4 MAP4K2 HOPX SHF HAND1 NUDT17 TMEM130 GPR162 SYTL1 NXNL2 WIPF3 C1QL1 SH3RF3 FBP1 TOX ACTN2 SLAIN1 AMER2 SATB1 SLC4A4 NPTX1 SCUBE1 ST8SIA4 TCHH CACNA1A CPXM2 GDF5 HMX3 PCDHGA1 CAMK2B DGAT2 CA7 DLGAP1 RNF212B SP4 LHX6 TBC1D5 ASPHD1 SUSD4 SNAP47 CCDC136 FAM171A2 RAX DNAAF11 CACNA1H KCNH3 BARX2 C2CD4B SLC9A3 RHPN1 HECW2 TCF15 ST8SIA5 SIX2 MPPED1 SLC24A4 SMN1 SIM2 SLC44A5 NDRG4 TPBGL GLUD2 NTSR1 GSG1L EPB41L1 KCNH4 SHC2 SLC35D3 MANSC1 ZNF572 SLCO5A1 PRKD1 EFEMP2 NFATC4 E2F2 TNFRSF11B TMCC2 ADAMTS18 FREY1 FGF13 KDR NOVA1 CPVL NOVA2 WNT4 EXOSC2 SAMD14 LDLRAD4 DGKI FOXF1 CYP26B1 DLGAP3 HOXD8 NRXN2 ACRBP LRRTM1 KCNC1 AMOT DCAF12L2 SLC1A6 KIAA0319 LRRC24 RASGRF2 CCM2L ANO2 DISP2 METTL24 TUNAR GDF6 GPRIN1 PRKG1 CNIH3 CPEB1 IRF8 POU3F2 INSYN1 PABPC3 LONRF2 CELF2 NKX6-1 KCNQ4 CACNA1C SNTB1 HMX1 LOC102725191 SEPTIN3 EFNB3 IRX6 PRRT2 FAM167A PLTP H2BC18 FMNL1 SPMAP2L FDFT1 SAMD5 UNC80 ADGRL1 ARX PHACTR1 RGS7 DIRAS2 ST8SIA6 NECAB2 MESP1 TBX20 GGN NYAP1 PDX1 CITED1 WNK2 RCOR2 KCNJ10 BIRC3 TM6SF1 MYCN DLG4 RAB11FIP2 ALDH1A2 CCDC181 DLX6 PDE3A RIMS1 RRAD GBGT1 TBC1D30 HOXD13 GRIN2A GSC GSE1 DBX2 MTCL3 RAB33A TYMP PCDHGC4 STK33 PALM2AKAP2 VAT1L CACNA2D2 WNT6 ZFYVE28 MACF1 TMEFF2 TOR4A HOXB7 KIF26A SPSB2 CTTNBP2 SLFN11 ARHGEF19 SOX3 HOXD1 H2AC20 ITGA7 HAND2 HOXD11 GULP1 SLC9A2 ADRA2C FEZF1 IL17REL MOXD1 RAMP3 MEGF6 FGF14 HOXB4 SALL1 SLC1A1 LHFPL5 UBE4B TNNI3 RASIP1 HEY2 CNTFR STK32C ADCY5 NR5A2 ADAM33 UBE2QL1 RYR3 RPS6KA2 CFAP46 SMIM10 HDAC9 LIMD2 CPED1 DBP TUB CLDN3 TSPAN15 ARB2A SHOX2 SLC29A1 SLITRK4 NKX2-2 PRRG3 TMEM200B ADAMTSL3 PPP2R2C SYT11 PCDHB2 RELN GATA4 CABP1 ZNF7 ABLIM2 FGF12 CFD FNDC11 PYGO1 SBK1 DNAAF3 ARL4A ATP1A3 RHBDL1 EVX2 GPR158 OLIG1 CXCR4 KIF26B SEPTIN9 POU4F2 CHST13 FAM124B ELOVL2 SOX18 PLCB4 NKAIN2 CACNB4 MYRIP ALX4 MCTP2 CFAP90 EFCC1 KLF14 CPT1C DUSP9 SLC39A4 RFPL2 ASPNAT ANKRD63 LYNX1 INSM1 LYPD1 IBA57 GRTP1 ACOT1 SCN1B NALCN CDKN2A AGTR1 C11orf91 PLPPR3 C11orf96 PDE4D PHF24 COL9A3 PTPRN GLIPR2 TMEM37 PIP5KL1 VPS28 BBC3 CADPS ARHGAP45 FUT9 ARMC3 TMEM59L STXBP6 AUTS2 CLDN5 ARHGAP6 LRRN2 PGM5 HS3ST6 ACHE FGF19 MCTP1 ZNF853 HEYL ISYNA1 CD99L2 BAIAP3 FOXP2 KCNIP1 KCNJ8 ZIC3 ST8SIA1 HHEX CELF5 NTRK1 WNK4 RNF182 IQGAP2 TCF7 CAND2 TSNARE1 WNT11 PLEKHG4 ZBTB20 ADCY1 PTPRN2 STMN3 ARHGAP20 TMEM178B FAM131B DCT DLGAP4 WSCD1 CHRAC1 ZDHHC4 GPC3 CCDC74A PGBD5 PDZD2 ZC3H3 TMEM181 TTC28 LIMS2 EBF2 NDRG2 ADRB1 KCNMB4 REM1 TTC1 KCNA3 PTCH2 NEUROG1 GBX2 GDF7 LAMC3 TPP1 CCDC175 TRMT1L SNTG2 TMEM74B BMP7 TTYH2 FBRSL1 PPM1E CACNG4 ONECUT1 FOXG1
Column: BMB-53-266_Supple2.xls-MDAMB436_H3K4me3_upreg_2_fold-Nearest_Ensembl

Genes (895): KDM2B GCHFR GRIN2A LINGO1 MAEL TM6SF1 PTK6 BMP7 PDK2 SCUBE1 MTCL3 NUDT17 HRH1 CHRAC1 SLC9A3 GPR27 NALCN PABPC3 HOXD9 UCP1 ITIH5 ADSS1 GPR173 SIX2 CRH RAB42 CYB5R2 SVOPL KCNJ10 BIRC3 NR5A2 RYR2 TBXA2R C1QL1 RGS7 XK SLC1A6 PRKD1 HOXD13 HOXD1 LIMS2 KCNJ4 TIMM23B ADAMTS10 MCTP1 RBPMS2 PDE10A ENTPD8 CNR1 CTTNBP2 TLX3 SAXO5 MYO3A CNIH3 CACNA1C FRMPD1 SLAIN1 CTNNA2 DIPK1B OLFM1 ZSWIM2 EVX2 PRR7 PDZD4 SLC24A4 KCND2 GBX1 NRXN2 METRN RASGRP2 KCNH4 HMCN2 PAQR4 HS3ST6 PLXNA4 S1PR3 KIF5C VAX1 HOXB13 ZNF385B SLC22A17 KCNC3 RNF212B AMER3 DMRT3 RAB11FIP2 KCNC1 DLGAP1 LHFPL5 FGF14 FREY1 PDE4D WNT11 MLXIPL WNK3 RAB33A DOK6 CPT1C CACNA1G GRID1 HHEX XKR7 WT1 DGKG SOX21 LOC102723475 TNFRSF11B IZUMO1 SMARCD3 H2BC18 CACNA2D3 NHSL2 TLE2 PDE4C CCDC181 ENPP1 CNTFR DOK1 SCN5A PDE4B WNK2 PKD2L2 CHRDL1 PTX3 GABRQ WSCD1 COL14A1 KCNIP4 BHMT2 DPYSL3 TAFA5 HOXA13 SAMD5 GSE1 ZIC4 CHRD PRAME ARMC3 TMEM74B GLIPR2 GBGT1 MAP4K2 HMX1 NKX2-3 ACAN LRRC9 DGAT2 PRKAR2B ACHE TNNI3 CCM2L BARX2 BARHL2 RYR3 FBP1 PLXND1 PTGIS LMO2 PPP2R2C PTPRN2 RCOR2 FAM171A2 HES6 BATF3 NTNG2 TMCC2 TESC KCNMB4 KCNH3 REM1 IKZF1 NFATC2 GFRA1 PYGO1 FLNC GPER1 FGF12 DPYSL4 C11orf91 SLC39A4 FDFT1 STXBP6 CPXM1 HOPX DPP7 EFEMP2 PRKAR1B NALF2 SAMD14 DLX1 NTSR1 PPM1M MYOM3 SEMA6D RBM20 CACNA2D2 ADPRHL1 EBF1 EPB41L1 C8orf33 RFPL2 ICA1 AUTS2 GALNT16 PRRT2 PSD2 CCDC175 TCF15 SCYL1 P3H3 COL4A4 FAM131B PTPRN CDYL2 SNAP91 RASGRP1 GSDMD ADGRA2 EVA1B RPRML DNAH2 RAMP3 SLC19A3 CTHRC1 GALNT17 ITGA7 UBE4B PPARGC1A TRIM52 SPSB2 HOXD8 DAPK1 HAND2 ISYNA1 TPP1 CFD CTNND2 DNER NR2E1 HS6ST3 MYOD1 EXOSC2 CA7 ACTN2 MAP3K15 EN2 STK33 RECQL4 GULP1 MMP25 CAMK1 CACNG8 BST2 MED12L SHISA2 LOC728392 HRH2 C2orf72 SLITRK4 FMN2 ZC3H3 OLIG1 WDR86 CPXM2 DGAT1 MLPH CARMIL3 MGAT1 VPS28 DNMT3A PLXNC1 TUB RPS6KL1 HOXB4 TENT5B RRAD NOVA2 WNK4 LRRC32 BHLHE22 SAMD12 ATP6AP2 PGGHG FAM174B SUSD5 ZDHHC4 PPFIA2 TSPAN15 SIM2 ITGA9 FOXF1 KBTBD11 SDK1 ADAM11 KIRREL2 RAP1GAP C2CD4B RAI2 FGF19 MACF1 HMX3 FBN3 TBC1D5 MCTP2 DUSP9 CARNS1 DOK5 STAC2 FMNL1 CXCR4 DISC1 KCNK12 ST6GAL2 BMP8A ENTREP2 RAX ATRNL1 H2BC26 COL9A3 IGFBPL1 ULBP1 IGSF1 HS3ST4 SLC29A1 RIMS1 PLLP PEG3 ONECUT1 GPC3 KCNA2 TWIST1 TBX20 RAB39A LIMCH1 TPBGL ST8SIA6 CPAMD8 TUNAR CELF2 TOX CFAP46 CHST13 FAM156B TMEM232 HTR6 MYRIP TMEM178B NAP1L3 NT5C1A INHBB JAKMIP1 GLUD2 SOX3 SYTL1 PDE7B SPOCD1 CRMP1 CABP1 PLCB4 CDKN1C MEIOB PIP5KL1 CACNG4 SHC2 LMF1 PDX1 TTPA NTRK1 ALDH1A2 CADPS FBLL1 CCDC3 CTC1 CLDN5 TRPA1 HTRA3 LRRC10B NYAP1 ADAMTS18 SRCIN1 SRC MGAT5B ARHGAP20 STMN3 SYNM DOK7 JPH3 ADCY1 LONRF3 ZNF7 SNED1 TRIM41 SGSM1 LYPD1 TCHH SEC14L4 TTC28 SLC30A3 WNT2B DENND3 MANEAL EML2 CPNE5 SLC22A31 PPARG SMIM10 DPYSL5 ANO8 SPTBN4 BORCS5 NDRG2 SPON2 KDR PGBD5 HECW2 KLF14 GNAZ MAN1C1 RHBDL1 THSD7A PHOX2B TMEM59L SATB1 PLEKHG4 CCDC74A HEATR5A EFHD1 TAL1 PLEKHD1 SPMAP2L ATP2A3 ARHGDIG KCNIP1 LRRTM1 FAM184A LONRF2 SBK1 ANKRD33B ADGRL1 HAND1 PALD1 ARX TUBB4A IRX6 SUSD4 FAM124B KCTD19 DBX2 CELF5 USP44 SAT2 ARL4A GLDC STK32C CPVL PRRX1 PPM1E EPHA6 PRKCB MPPED1 EFCAB10 UNC5A SYT11 FZD9 MEGF6 SGK1 RPS6KA2 ANO2 DUSP15 DNAAF11 DOC2A KIAA0319 ACRBP NECAB2 MCF2L SOX18 SPINK2 CACNA1H GDF5 CD320 GAS7 LOC102725191 KIF26B TLX2 GGN ZNF784 HOXD11 PTPN5 CR1L CDKN2A RAP1GAP2 ASPNAT TMEM37 ZBTB20 ARRDC2 SLC4A4 SHF MEI4 SLC6A8 SOX5 PDE8B IQGAP2 PROKR1 AMOT DGKI PHF24 KCNN2 MSI1 ADRB1 LRCH2 NOVA1 ST8SIA1 CDX2 PCDHGA10 STX1B NGFR C3orf18 CMPK2 HOXB8 PHACTR1 HES4 XKR4 DLG4 PLEC PTPRU FOXP2 RARRES1 SIX3 ITGA2 CAND2 ST8SIA4 NKX3-2 C11orf96 HEYL FAM149A SMN1 C2CD4A SLC1A2 GSG1L NRIP3 DIRAS2 NOL4L EPHA4 WRAP53 FGF8 KLHDC9 RTL5 EFNA3 FAM124A CERS1 FOXL1 FAM167A HSPA6 SLC25A35 PTCH2 TMEM121B PCDHGB1 IL17REL KCNT2 WDR81 NPTX1 WIPF3 PLCE1 CFAP90 SNTB1 NXNL2 CDH18 SHE DNAH10 KLF11 ABLIM2 HDAC9 ELOVL2 SHISA8 CLSTN3 KIF26A NDN CYS1 POU4F2 LOXL4 ADRA1D GALM FNDC11 LRRN2 CACNA1B LRRC75A VASH1 ZIC2 KIFC2 CHN1 MOXD1 CFAP77 DLX4 DLGAP3 MTA3 FEZF1 SYN2 ZIC5 SOX12 ZFYVE28 RSPO2 ATOH1 BEGAIN FOXE1 TTC39A KCNQ4 NFATC4 PRDM13 DNAAF3 PDE4A SPIRE2 TYMP ZNF853 TRIL RNF182 TSNARE1 SLC35E2B IBA57 NKAIN2 HCN2 LGI2 ARHGAP45 WNT4 SOX2 SP9 TP73 CYP4F22 LRRC4B SHOX2 EFR3B BAIAP3 WNT6 SLFN11 GATA5 DEUP1 PRRG3 CPEB1 LHFPL4 SUSD1 FLT4 PDE3B OGDHL ARHGAP6 PCDHGC4 FOXD3 METTL24 ARHGEF19 PLCL2 PCDHB11 RIMKLA B4GALNT3 PCDHGB5 TM6SF2 ADRA2C FOXG1 CAMK2B UBE2QL1 ZNF572 LGR5 PCDHGA1 COL6A1 PPM1H MLNR SYT3 MYOCD TMEM130 DISP2 RUNX3 SLC44A5 ALOX5 CLDN3 HEY2 LBX2 DCT NKX6-1 GDF6 RTN1 SLCO5A1 LEPR PPP1R3G GRIK4 DLX6 ADAM33 GPRIN1 COL25A1 MEOX2 PRR18 CLIP3 TOR4A H2AC20 PHF21B AGTR1 EPHB6 ADCY5 VAT1L DLGAP4 E2F2 POU3F2 GUCY1A2 DENND1C SLC1A1 RASGEF1A ASPHD1 BMPER ITPKA PTPRS KCNQ1 ABR ANKRD63 FOLH1 CBFA2T3 ZBTB8B PLBD1 AMER2 UCHL1 EFCC1 FGFRL1 RHPN1 ENPP4 PIK3AP1 LIMD2 FAM20C MESP1 LDLRAD4 MAPRE2 PDK4 RBP4 CHRNA7 IRF8 SNTG2 PGM5 EFNB3 PNMA2 EFNA2 GNG4 FBRSL1 PCDHB2 PHTF2 SLC9A2 ACSL6 PDZD2 CCKBR KCNJ8 BHLHA15 TRMT1L FGF13 KLHL26 THEM6 PRKG1 ZNF185 UNC80 DBP CRLF1 GAB3 RENBP AK5 TMEM181 WDR38 SH3RF3 KCNK2 SALL1 LHX6 MERTK EPHA10 RNF157 SLC35D3 CACNG6 GABRG3 LHX9 SNAP47 MAPK8IP2 TMEM176B CLEC11A CALCR SPATC1L ST8SIA5 MANSC1 DIRAS1 CASKIN1 MDK ZNF423 PREX1 CITED1 YPEL1 C17orf107 PRR36 NKX2-2 EBF2 ANKRD34A GPR162 ZIC3 NEUROG1 RASIP1 GDF7 ADAMTSL3 LRMDA NPTXR MKRN3 OCA2 FIBCD1 CACNB2 SLITRK5 CYP26B1 PLEKHO1 TTC1 DAAM2 CACNA1A ABCA3 BRINP2 ALX4 DMRTA2 HUNK KNDC1 ATP1A3 ZSWIM5 TBC1D30 TCF7 LYNX1 ALKAL1 NFATC1 CACNB4 ATP10A GAREM2 SP4 MYCN FIGNL2 KCNB2 LRRC24 INSYN1 SMAD6 FCHO1 SYTL4 AIF1L DCAF12L2 EPDR1 LAMC3 TMEFF2 RELN SOX17 WNT2 TTYH2 WDR54 USH1C GATA4 MAFA PDE3A CD99L2 PALM2AKAP2 GSC MICU3 ACOT1 RASGRF2 HOXB7 CCDC136 SCN1B CPED1 CHD5 APLP1 TMEM121 NDRG4 OTUD7A STK32A TOX3 COLGALT2 SLC43A1 H3C8 TRPC4 IGSF11 MAST1 PTCHD4 SAPCD2 STOX1 PIK3R5 INSM1 KCNA3 CDH22 ITM2C DNAH11 TMEM163 LKAAEAR1 SLC6A1 TXNIP SMTNL2 GBX2 TMEM200B PLPPR3 B3GAT1 CSPG4 FUT9 GPR158 CCDC178 PDLIM3 GRTP1 PLTP FTL
Column: BMB-53-266_Supple2.xls-MDAMB436_H3K4me3_upreg_2_fold-Gene_Name

Paper: PMC7262508 (part 2 of 2)
